Paper: PMC3446274
Gene lists read by software from the paper's tables and supplementary files (Rummagene). Names were converted to human gene symbols, whatever the organism studied; row order is not kept.

Column: gm323-S11.XLS-ADF11-Symbol
Caption: total of 140 risk CpGs (hypervariable DVCs and hypermethylated aCpGs; Figure 4a; Additional file **11**)  Additional file 11The 140 risk CpGs as identified using EVORA in the ARTISTIC cohort. We provide the Illumina probe ID, Entrez ID, gene symbol, the ratio of age-adjusted variance in future CIN2+ cases relative to controls, the statistic of age-associated differential methylation change, and finally the t-statistic of differential methylation change between prospective CIN2+ and controls  Click here for file
Genes (110): KCNK12, DDX11, PCDHB2, CTNND2, LRFN5, SLC6A2, ZFP41, CBLN2, GPR26, NPTX2, KCNA5, ONECUT2, HCN1, TWIST1, SOX1, ZNF177, HTR1B, CDX2, GABBR2, CNTNAP2, SPAG6, NRN1, PDE1C, GRP, CTNNA2, PCDHGB7, CCDC181, ADAMTS19, INA, LRPPRC, MYOD1, ELMO1, PCDHB13, HOXC11, ST6GALNAC3, PRKCG, NID2, EPDR1, PDE4C, TRIM58, PIR, PCDHB12, ZNF133, MSC, KHDRBS2, SLC5A8, AJAP1, HOXC10, NEFM, HTR5A, FOXB1, NETO1, GRM7, TRPA1, KCNIP2, TBX20, ADCY8, TAFA4, PEG10, CPLX2, SMOC1, NFKBIA, ZIC2, LRAT, PPP1R9A, NRSN1, PCDHB3, ZNF804A, WRAP73, WT1, SOX14, RXFP3, EYA4, DPYS, EBF1, PTGDR, LRRTM1, SOX17, PAX7, RSPH9, NEUROG1, MYEF2, ZNF540, GATA4, GCM2, POU4F2, CXCR4, EPHA10, NEUROG3, ATP8A2, SCGN, POU4F3, SFRP4, RPL10A, PDE4B, EDNRB, CADPS, PCDHGC4, NOL4, TAC1, RGS7, RAB3C, PTPRR, ACAA2, ZNF154, RELN, DGKI, GREM1, CALCA, DCC

Column: gm323-S2.XLS-ADF2-Symbol
Caption: a normalized data matrix of methylation values (β-values, 0 < β < 1) over **2**  Additional file 2The top 500 differentially variable CpGs (DVCs). We provide the Illumina probe ID, Entrez ID, gene symbol, the ratio of age-adjusted variance of future CIN2+ cases to controls, P-value from Bartlett's test, corresponding q-value, and for comparison also the difference in mean methylation levels, t-statistic and corresponding t-test P-values  Click here for file
Genes (419): RAB3C, SOX11, RAB18, ZBTB17, HOXA9, SYT9, SLC25A16, LHX4, TBC1D7, MOB3B, CFAP46, EFNA2, NELL1, RNF11, CCDC181, GPM6B, PANX2, KCNK12, TBXT, GABRA2, LMBRD1, COL19A1, AVPR1B, SPART, PCDH11Y, ZNF282, PCDHAC1, GNAZ, PDGFC, CNTNAP2, NUDT16L1, CLMN, HOXC10, HTR1B, MRPS25, NRN1, CACNA1A, FLT4, CSNK2A2, FOXC1, SLC18A3, SLC5A8, WT1, FOXE3, PDX1, GPC6, PRMT2IP, ASCL1, CDO1, LRPPRC, SETMAR, COL21A1, DDX11, GALR1, ZFAND1, VIPR1, RNPS1, FERD3L, FAM111A, ENKD1, CDKN2A, SMYD5, MOGS, UTF1, HIPK4, CORO7, EYA4, KLF13, LSM12, TMEM125, RUNDC3B, PURA, SOX14, SYNJ2, TRPS1, S100A4, XIRP1, ADCY8, GSPT1, KCND2, BLCAP, CALN1, CDCA8, SELENON, SIX6, UBE2M, KCNJ8, GRK5, ORC5, PENK, GABRA4, AMPH, ZNF136, RPP38, VCPIP1, CDK19, NETO2, RELN, CDX2, SMPD3, ANAPC11, NEUROG1, LRP11, TGFBRAP1, OLIG2, NOAZFP, PRTFDC1, SAT2, KCNN2, CELA2A, ZNF671, TMPRSS6, ONECUT2, ST6GALNAC3, GREM1, GRIN3A, DAB1, HBQ1, RASSF1, ALDOC, ZFP42, PTGR3, PDE4B, BIK, MKX, BHMT, CACNB2, SOCS3, DDO, ZNF135, RFX2, MSC, RPA2, PKM, ZNF561, MN1, HCN1, SORCS3, PFAS, HELLS, LZTR1, CTNND2, SALL3, IRF8, ARL4A, NDUFC1, LSM11, FA2H, POU4F2, STOM, CTSB, IMPDH1, HOXA11, STX18, ADCY2, GRIK2, HLTF, ALX4, CLPTM1L, NRP1, ZNF232, NRSN1, TERF1, MYO1E, SHANK2, FAN1, DNAJC18, STIMATE, EPHA10, POU4F1, CATSPERE, TNFSF12, ABCE1, SCD, MACROD2, ECE1, ATP8A2, OSMR, ADAMTS18, PTF1A, KMT2C, FBXO39, RASL12, KIF23, KIF1A, KCNH7, COL6A1, PHOX2A, MIS18A, LRRTM1, ATP1B3, ZFYVE16, POP5, OSR1, NFASC, RBP1, RFX1, ZNF677, TMX1, ADAMTSL1, ARMC7, MT1A, COLEC12, RBM14, KCNIP2, KIF6, G2E3, TFCP2, KLK6, NMRK2, NPPC, GSX1, NR4A2, NGF, UTP4, PTPRK, EPB41L3, AATF, MRPL53, HAND2, MRPS21, DHRS4, TMEFF2, KLK10, KCNC2, KIFC3, POU4F3, TBX20, WDR76, NETO1, EDNRB, ZNF141, THG1L, GRIK3, PTPRR, INO80B, GTF2H4, PDE1C, RPL10A, ACAA2, VWC2, HTR1E, HDAC11, KLK7, RAB3B, VAV3, LRFN5, MOV10, NID2, FST, CTNNA2, KCNH2, RXFP3, DPYS, GRP, PDGFA, PLD5, TEX9, SYNDIG1, SATB1, DDX3X, LY9, ADCYAP1, SPAG6, ZNF133, BAMBI, LRIG3, IVNS1ABP, SLC6A2, CSMD1, DNAJC1, GABBR2, UNC119, BUB1B, HNRNPR, DAPK1, BCL7A, NOL4, DDAH1, CHRNA2, ABCB6, GDAP1L1, HOXD3, ACOT4, ATP4B, C18orf21, CBR1, AJAP1, TLX2, DYDC1, PPP3CC, KCNIP3, CLK3, UAP1, NFKBIA, CTSL, NSMCE1, ACTL6B, FEN1, ZNF143, GPR153, ACTG2, MORN2, PDZRN3, FGF19, DNAI4, ELMO1, RXRA, TTI2, SOX17, PSTPIP2, HS1BP3, MRPS34, ANOS1, KCNQ3, CNIH1, TNNT1, OPCML, NABP1, DLGAP5, EIF2S2, BCAN, NPTX2, RP9, PPP1R9A, USP33, ATP10A, CYB561, SMOC1, PPP1R15B, SYPL1, IGF2BP2, PTPRG, NIPSNAP3B, UPB1, NTRK3, GJB6, CNGB1, POU3F3, HTR5A, PAX6, ENTPD6, ZFP82, ATP13A2, MOV10L1, TBX21, HTATIP2, TLL1, SLC25A13, NUDT16, DCC, MYL9, CDH8, RPS16, PCDH9, EMC9, RAET1E, SUV39H2, GALNT17, TRPA1, ADAMTS19, ATP8A1, PSIP1, NKX2-1, CBL, MRPL18, PRKCB, IFNAR1, SFRP4, PRG2, HTR4, GRK4, CADPS, EVX1, LCLAT1, RGS10, ZMPSTE24, NEUROG2, NME3, ST6GAL2, ZNF154, ALAS1, ADARB1, CYP11A1, PCDHGC4, XPR1, CALCA, TWIST1, VAMP2, TAFA4, BARHL2, NEFM, SCGN, GAS7, TRH, ALKAL1, H2AC21, EREG, ZNF148, PEG10, CSRP1, MKRN2, PAMR1, UBE2E3, ZP3, THAP6, FGF10, KHDRBS2, GATA4, TBL1X, IPO7, SLITRK5, NFE2L3, INA, BEND5, PTEN, ZBTB32, RPS26, HSPA1A

Column: gm323-S7.XLS-ADF7-Symbol
Caption: at FDR < 0.05 with the majority (392, 61%) hypermethylated with age (Additional files **7**)  Additional file 7The 644 age-associated CpGs (FDR < 0.05). We provide the Illumina probe ID, Entrez ID, gene symbol, t-statistic and P-value from linear regression against age, and estimated q-value (FDR)  Click here for file
Genes (532): PCDHB15, SOX11, SIX6, CIMAP1D, SLC5A8, SOX14, ST6GALNAC4, ATF7IP2, ERO1A, ARX, GPR6, RHBDD1, SCGB1A1, SLC35G2, CLIP3, ANKLE1, CLEC4D, KCNJ14, PIP, LRPAP1, MCHR1, HRH3, GOLT1A, ANXA1, NID2, SIM1, PRICKLE2, STAR, ELMO1, CHGA, KTN1, NOTCH2, HTR1B, PROM2, ALAS1, PGK1, XRCC3, HTR5A, CYB5R1, TGIF2, THOC5, NETO1, SLC35A2, RHCG, NKX6-1, FCGR3B, CPLX2, LSM7, TBX20, TUBB6, ZC3H18, ZNF212, NMBR, TMPRSS11F, CSMD3, RUNX2, KLK3, ZMYND12, TMOD2, GLUD1, TM6SF1, APOL6, ABHD14A, NDUFS5, SLC32A1, LAMB1, ELOVL4, SLC2A3, PDE1C, SSNA1, CFD, ACP6, SEMA3G, CDX2, CDH22, HAND2, AANAT, SPAG6, CLIC6, CDHR1, RLN2, ABRAXAS2, PCDHB12, COMT, ECHDC2, RAB15, FAM3C, TRIM58, ESX1, SNX29, PGM5, MYF5, ONECUT2, PCDHAC2, HBG1, PIGA, PTPRT, ADA, CHRDL1, PSKH2, PROCR, EYA4, RASL10A, UBE3C, POU4F3, GLUD2, HOXB8, OPRM1, SOX17, PEX14, APH1B, PCSK1, GREM1, CDH16, NPTX2, PGLYRP2, PRKCG, PRR7, ALDH1A2, TMC6, RETNLB, BHMT, TIMP3, CDH13, IL26, WFIKKN1, PDE4B, LYSMD2, DCC, ADRA2B, ZNF540, EBF1, EOMES, EVC2, SLC35G5, DAW1, GPM6B, RBMX2, ALG13, RGS11, ZIC1, ZFTRAF1, INA, CALCR, CYB5R3, GNPDA1, GABRB1, ACTA1, TRPA1, TEX264, CD7, PEX5, CELF6, ELL2, PMEPA1, PAX3, VGF, RIMS3, ST6GALNAC2, SLC16A8, RAB3C, TXNDC15, PAX7, ZNF655, UTF1, OTX2, CNGA3, IZUMO1, ABTB1, H2AZ1, ALX4, URB2, GRM4, HSBP1, POU4F2, CHAT, TNK1, MSC, HMGCS2, CLMP, CHFR, KLF2, GRM7, PYGM, CFAP100, PRELID1, FANCF, SLC29A4, SULT1B1, GAB3, PTGDR, TAC1, LHX1, GRM1, RAB37, BLOC1S2, RELN, MOS, CTNNA2, RGS7, KLC2, PSORS1C2, IL1RN, ZIC3, APOC3, PCDHB2, NHERF2, LGALS2, TCF21, FCGBP, ZNF154, SFTPC, FGD4, SHOX2, ERAS, CNFN, ROM1, LDHD, CFAP107, ROBO1, ATP2B2, SLC67A1, CA3, SCT, CABP4, VOPP1, RLN1, SCRT1, NKX3-2, LRIT1, PRLHR, IGF2, CRYAB, SLC52A2, PNMA2, SSRP1, GPC2, GEM, SOX1, ZNF560, PLA2G2E, ACSS2, NPY, S100A11, TIGIT, RSPH9, KIAA0319L, SLC49A3, HOXD4, CBX7, CSF3R, GJD2, FADS2, MAGEB6, ASPA, PER3, ZFP41, NUDT12, TMEM176B, TCP11, ORMDL3, PIR, CNKSR2, GABBR2, CCNA1, HSPB9, SLC12A5, LCN1, ADGRA2, FAM216A, GIPC1, ZGPAT, EDNRB, SHKBP1, PTGDR2, PRKD1, GATA4, TPTE, DMRT2, FKBP1B, TSR1, PDE4C, ZNF177, FAM3D, NOL4, NT5DC2, GPR26, PLSCR4, IGF2BP1, KCNIP2, PCDHGC4, DDOST, MAPK15, VSX2, RIOK3, ARL3, TAFA4, WDR72, PEG10, NRN1, GBX2, RBP1, TMEM38A, STC2, KPNA1, NEUROG3, MAPRE3, SMPD3, P2RX6, WRAP73, HEYL, DRD2, ARHGEF25, NSMF, KCNJ6, NXPH3, FXN, GHRH, HOXC10, HOXC9, MRPL49, KCNA5, CTNND2, PITX2, DOCK2, HRC, POLR3H, PCDHGB4, CARTPT, MPRIP, GPR160, TOM1L1, MLNR, CPA4, C22orf23, NR4A1, MYBPC3, HOXD10, CDK20, PLEKHS1, SH3KBP1, SFRP4, STRC, PCDHB5, RTP1, AMT, CTNNA1, PEAK3, KRTAP20-2, HAND1, NRSN1, NKAIN4, SCARA3, KCNK12, ARMC3, ABCG4, RUNX3, ZNF574, B4GALT1, SHANK2, HCN1, ACAA2, SLITRK1, CD1B, MAPK1, RPH3A, INVS, KLF14, KRT20, DCD, SCGN, ADCY8, IL1RAPL2, CLCNKA, ANKRD45, GEMIN5, GUCY2F, ZNF549, NAB1, KLHDC7B, GPS2, LAG3, GRIA2, YTHDF1, GFOD1, UBA2, EPHA10, PRPH, TSEN54, EPDR1, MRPL55, SPAG8, ST6GALNAC3, PCDHGB7, CLTCL1, MSX1, ADSS1, HOXC11, APOB, MSMB, PSMD6, KHDRBS2, LRRTM1, ZNF804A, TFPI2, ERG, DGKI, ADAMTS19, ARHGEF16, CMTM5, TBC1D3C, CCNQ, REG1B, GALR1, RAB9B, BFSP2, PPP1R9A, SYN1, CEMIP, OLFML2A, NEUROG1, PTPRR, PEX11G, GLRA1, EDDM3A, INPP5B, BAP1, HSD3B7, KCNV1, CADPS, COL1A2, ZNF660, FUOM, TCL1A, WNT5B, HBQ1, NEUROD1, SLC39A3, ZNF667, INS, TAL1, CSNK1D, PIPOX, RB1, IGSF10, MKX, ADCY6, DPYS, TRPC5, KRT72, REEP6, FGF19, C1QC, PADI1, SNRNP25, HOXD3, CBLN1, CHRNB1, TRPM5, SURF1, WT1, CACNB1, LANCL3, ICAM4, CNTNAP2, KLK10, SDCBP2, RAX, SELP, OCA2, NEFH, NMUR1, LSAMP, UNC45A, PPP1R17, CCDC181, COL8A2, SAG, PCDHB3, SCAP, OLFM4, NEFM, CDKN2A, ASIP, IFNL3, SYDE1, FOXB1, UBXN10, AJAP1, CR1, KL, METAP1D, CHD1L, C1R, GPR25, ADRA2C, KCNS1, TBPL2, SLC7A2, TSPAN4, TSLP, SURF4, CLIP2, ATP8A2, CACNG6, ABCB7, GCM2, MPP1, GDF5, ANGPTL2, HSD17B14, PRSS1, SLC38A5, GAP43, ARL14, KCNB2, ZIC2, MYOD1, CXCL6, LRFN5, PTPN18, GRIA4, TSPAN1, TCEA2, SDHC, CSNK1E, UPF3B, CBLN2, NHLRC1, PRKAR1A, RXFP3, DAPK1
